Paper: PMC7468437
Gene lists read by software from the paper's tables and supplementary files (Rummagene). Names were converted to human gene symbols, whatever the organism studied; row order is not kept.

Column: fimmu-11-01795.nxml--Gene_symbol
Caption: obtained the information of targeted drugs to the hub proteins from Therapeutic Target Database (**Table 5**)  Potential therapeutic targets and targeted drugs for IgG4-RDTargets identified from KEGG termsRAC1ITGB1MAPK1MAPK3PRKCBPRKCAPIK3CAPIK3CBPIK3CDPRKCGSRCTargets identified from GO Biological process termsNCK1PRKCDPTPRCABL1
Genes (15): ABL1 ITGB1 MAPK1 MAPK3 NCK1 PIK3CA PIK3CB PIK3CD PRKCA PRKCB PRKCD PRKCG PTPRC RAC1 SRC

Column: Table_8.XLSX-Sheet1-GOID; Table_8.XLSX-Sheet1-GOTerm
Caption: lupus erythematosus” was enriched in transcriptomic data of IgG4-RD derived PBMC (p < 0.0001, **Table S8**)  KEGG analysis with genes (adjacency value > 0.2) in yellow module in PBMC transcriptomic data  Click here for additional data file
Genes (48): BMP6 CD14 CLU EGF F5 GNG11 GP1BA GP1BB GUCY1B1 GYPA H2AC12 H2AC13 H2AC14 H2AC15 H2AC16 H2AC17 H2AC4 H2AC8 H2BC11 H2BC14 H2BC15 H2BC17 H2BC21 H2BC3 H2BC9 H3C1 H3C10 H3C12 H3C2 H3C7 H4C14 H4C4 HBA2 HBB HBEGF IL10 ITGA2B LTBP1 MEIS1 P2RY12 PLAUR PROS1 PTGS1 SELP SMAD1 TFPI THBS1 TNFAIP3

Column: Table_7.XLSX-Sheet1-ENSEMBL_GENE_ID; Table_7.XLSX-Sheet1-GOID; Table_7.XLSX-Sheet1-GOTerm
Caption: genes from “turquoise” module in WGCNA analysis of the transcriptomic data of IgG4-RD LSG (**Table S7**)  KEGG analysis with genes (adjacency value > 0.2) in turquoise module in tissue transcriptomic data  Click here for additional data file
Genes (95): A2M ABCA6 ABCA8 ABCA9 ADH1B ADH4 AGTR1 AKT3 ANK2 AOC3 AQP1 ASAP2 ATP2B4 AVPR1A BOC C1R CALCRL CAV1 CAV2 CD36 CFD CLDN11 COL12A1 COL14A1 COL15A1 COL1A1 COL1A2 COL21A1 COL3A1 COL5A1 COL5A2 COL6A1 COL6A3 COLEC12 CXCL12 DCN DOCK4 DPYSL2 EDNRA EGFR FGF2 FGF7 FN1 FZD7 GHR GNAL GNG11 GPC3 GSN GUCY1A1 GUCY1A2 HGF ITGA9 JAG1 JAM2 JAM3 KITLG LAMA2 LAMA4 LAMC1 LUM MAP3K20 MET MRC1 MRC2 NEGR1 NOX4 NRP1 NTRK2 PDE5A PDGFD PDGFRA PER3 PLAT PLPP1 PLPP3 PRKG1 PROS1 PTPRB RASAL2 SDC2 SEMA3G SEMA6D SERPING1 SIPA1L2 SLIT2 SNAI2 TFPI TGFBR2 THBS2 TIMP3 TRPC1 TUBA1A VCAN WASF2

Column: Table_5.XLSX-Table_S5_CytoscapeInput-nodes-y-Node_name
Caption: genes with edge-adjacency-value more than 0.2 in module “yellow” were exported for functional enrichment (**Tables S5**)  Cytoscape Input nodes in yellow  Click here for additional data file
Genes (194): ABCB4 ABLIM3 ACKR3 AKAP6 ALOX12 ANKRD36C APOBEC3A AREG ASAP2 AVPI1 BCL3 BEND2 BMP6 CA2 CAVIN2 CCDC175 CCL4 CD14 CD69 CHN1 CKS2 CLC CLEC1B CLU CMTM5 COX7B CTLA4 CTTN DAB2 DCAF12 DCTN6 DDIT4 DENND2B DENND2C DKC1 DNAJC28 DNM3 DUSP4 DUSP5 DYNLT1 EGF EIF4A2 EIF5 ELL2 ELOVL7 ENC1 ENKUR EYS F5 FABP5 FASTKD4 FAXDC2 FOSL2 FSTL1 GAGE12J GGTA1 GNG11 GP1BA GP1BB GPC2 GRAPL GUCY1B1 GYPA H1-1 H1-5 H2AC12 H2AC13 H2AC14 H2AC15 H2AC16 H2AC17 H2AC4 H2AC8 H2BC11 H2BC14 H2BC15 H2BC17 H2BC21 H2BC3 H2BC9 H3-7 H3C1 H3C10 H3C12 H3C2 H3C7 H4C14 H4C4 HBA2 HBB HBD HBEGF HGD HMGB2 HSPA2 HSPA8 IFIT1B IGF2BP3 IL10 ITGA2B JAM3 JMY JUNB KLF11 LGALSL LILRA5 LTBP1 LY6G6F MEIS1 MFAP3L MFSD2B MMD MMRN1 MND1 MPIG6B MPL MT-CO1 MT-ND1 MT-ND2 MT-ND4 MYCT1 NCKAP1 NEXN NFIB NFIL3 NR4A2 NRGN NSA2 NUSAP1 OLFM2 OR2T8 OSER1 OSM P2RY12 PAQR8 PCDH9 PDE3A PDE5A PER1 PF4 PF4V1 PIGA PKHD1L1 PLAUR PLK2 PLOD2 PPBP PRICKLE1 PRKAR2B PROS1 PTCH2 PTGS1 PUM1 PVALB RAB27B RGS1 RGS13 RGS18 RGS6 RHOBTB1 RPL13A RPL23 S100A12 SELP SEMA3A SH3BGRL2 SHTN1 SLC14A1 SLC7A5 SLFN14 SMAD1 SMC4 SNCA SOCS1 SOCS3 SPARC STRADB SYAP1 TAF13 TFPI THBS1 TIPARP TMEM40 TNFAIP3 TREML1 TUBB1 TXN USP46 USP53 VSTM1 ZMAT1 ZNF385D ZNF594 ZNF805

Column: Table_4.XLSX-Table_S4_CytoscapeInput-edges-t-From_node
Caption: than 0.2 in module “turquoise” were exported for further functional enrichment analysis (Tables S3, **S4**)  Cytoscape Input edges in turquoise  Click here for additional data file
Genes (322): ABCA6 ABCA8 ABCA9 ABI3BP ACKR3 ADAMTS5 ADGRA2 ADGRF5 ADGRL4 ADH1B ADH4 ADIRF AGTR1 AHNAK AHR AKAP12 AKT3 ANGPTL1 ANGPTL2 ANK2 ANPEP ANTXR1 ANXA1 AOC3 AQP1 ARHGAP6 ASAP2 ATP2B4 AVPR1A BICC1 BMP5 BOC C1R CACHD1 CALCRL CAV1 CAV2 CAVIN1 CAVIN2 CCDC80 CD109 CD36 CD93 CDH19 CDO1 CEP68 CFD CHRDL1 CIBAR1 CILP CLDN11 CLIP4 CNN3 CNRIP1 COCH COL12A1 COL14A1 COL15A1 COL1A1 COL1A2 COL21A1 COL3A1 COL5A1 COL5A2 COL6A1 COL6A3 COL8A2 COLEC12 CPED1 CPQ CPXM2 CRTAP CXCL12 CYBRD1 CYYR1 DCN DDR2 DIO2 DIRAS3 DKK2 DKK3 DLC1 DOCK4 DPT DPYSL2 DPYSL3 DST DZIP1 EBF1 EBF2 ECM2 ECSCR EDIL3 EDNRA EFEMP1 EFHD1 EGFR EMCN EMP1 EMP2 EPB41L2 EPS8 ERMP1 FABP4 FBLN1 FBLN2 FBLN5 FBN1 FERMT2 FGF2 FGF7 FGL2 FIBIN FN1 FNDC1 FRMD3 FRY FSTL1 FZD7 GALNT15 GAS1 GAS7 GDF10 GFRA1 GHR GLT8D2 GNAL GNG11 GPC3 GPM6B GSDME GSN GUCY1A1 GUCY1A2 HDGFL3 HEG1 HGF HIP1 HMCN1 HSPA12B IGFBP6 IGFBP7 ISM1 ITGA9 ITGBL1 ITPRIPL2 JAG1 JAM2 JAM3 KANK2 KCNB1 KCNT2 KITLG KLHL29 KRT19 LAMA2 LAMA4 LAMC1 LDB2 LGR5 LHFPL6 LHX8 LMO3 LRRFIP1 LRRN4CL LTBP1 LTBP2 LTF LUM LYVE1 MAB21L2 MAN1C1 MAP1B MAP3K20 MCC MEOX1 MEOX2 MET MFAP4 MFAP5 MGP MMP27 MMRN2 MOB3B MRC1 MRTFB MSRB3 MYO1B MYOF NANS NAV1 NEGR1 NET1 NEURL1B NFIB NID1 NOVA1 NOX4 NR1D2 NR2F2 NRN1 NRP1 NTRK2 NUCKS1 OLFML1 OLFML2A OLFML2B P2RY14 PAX3 PCDH18 PCDH9 PCOLCE PCOLCE2 PCSK5 PDE5A PDGFD PDGFRA PER3 PGM5 PHLDB2 PID1 PKD2 PLAGL1 PLAT PLEKHH2 PLK2 PLP1 PLPP1 PLPP3 PLS3 PLSCR4 PLXDC1 PLXDC2 PMP22 PPL PREX2 PRKG1 PRNP PROS1 PRRX1 PRTFDC1 PTGIS PTPN12 PTPN13 PTPRB PTPRG RAI2 RARRES2 RASAL2 RBMS1 RBMS3 RCAN2 RECK RERG RERGL RGS5 RNF150 RUNX1T1 SAMD4A SASH1 SCARA5 SCN4B SCN7A SDC2 SEMA3G SEMA6D SERPING1 SESTD1 SFRP4 SH3D19 SIPA1L2 SLC16A4 SLC27A6 SLIT2 SNAI2 SOX7 SPAG9 SPARC SPCS3 SPRY1 SRGAP2C SSPN STOM SULF1 SULF2 TACC1 TBX3 TCF4 TENM1 TFCP2L1 TFPI TGFB1I1 TGFBI TGFBR2 THBS2 THRB TIMP2 TIMP3 TMOD2 TMTC1 TNS1 TRHDE TRIO TRPC1 TSPAN4 TSPAN7 TUBA1A TWSG1 TXNIP UST VCAN VGLL3 VIT WASF2 WDR72 WWTR1 XG ZBTB20 ZCCHC24 ZEB2 ZMIZ1 ZNF521

Column: Table_4.XLSX-Table_S4_CytoscapeInput-edges-t-To_node
Caption: than 0.2 in module “turquoise” were exported for further functional enrichment analysis (Tables S3, **S4**)  Cytoscape Input edges in turquoise  Click here for additional data file
Genes (323): A2M ABCA6 ABCA8 ABCA9 ABI3BP ACKR3 ADAMTS5 ADGRA2 ADGRF5 ADGRL4 ADH1B ADH4 ADIRF AGTR1 AHNAK AHR AKAP12 AKT3 ANGPTL1 ANGPTL2 ANK2 ANPEP ANTXR1 ANXA1 AOC3 AQP1 ARHGAP6 ASAP2 ATP2B4 AVPR1A BICC1 BMP5 BNIP2 BOC C1R CACHD1 CALCRL CAV1 CAV2 CAVIN1 CAVIN2 CCDC80 CD109 CD36 CD93 CDH19 CDO1 CEP68 CFD CHRDL1 CIBAR1 CILP CLDN11 CLIP4 CNN3 CNRIP1 COCH COL12A1 COL14A1 COL15A1 COL1A1 COL1A2 COL21A1 COL3A1 COL5A1 COL5A2 COL6A1 COL6A3 COL8A2 COLEC12 CPED1 CPQ CPXM2 CXCL12 CYBRD1 CYYR1 DCN DDR2 DIO2 DIRAS3 DKK2 DKK3 DLC1 DOCK4 DPT DPYSL2 DPYSL3 DST DZIP1 EBF1 EBF2 ECM2 ECSCR EDIL3 EDNRA EFEMP1 EFHD1 EGFR EMCN EMP1 EMP2 EPB41L2 EPS8 ERMP1 FABP4 FAXDC2 FBLN1 FBLN2 FBLN5 FBN1 FERMT2 FGF2 FGF7 FGL2 FIBIN FN1 FNDC1 FRMD3 FRY FSTL1 FZD7 GABRB2 GALNT15 GAS1 GAS7 GDF10 GFRA1 GHR GLT8D2 GNAL GNG11 GPC3 GPM6B GSDME GSN GUCY1A1 GUCY1A2 HDGFL3 HEG1 HIP1 HMCN1 HSPA12B IGFBP6 IGFBP7 ISM1 ITGA9 ITGBL1 ITPRIPL2 JAG1 JAM2 JAM3 KANK2 KCNB1 KCNT2 KITLG KLHL29 KRT19 LAMA2 LAMA4 LAMC1 LDB2 LGR5 LHFPL6 LHX8 LMO3 LRRFIP1 LRRN4CL LTBP1 LTBP2 LTF LUM LYVE1 MAB21L2 MAN1C1 MAP1B MAP3K20 MCC MEOX1 MEOX2 MET MFAP4 MFAP5 MGP MMP27 MMRN2 MOB3B MRC1 MRC2 MRTFB MSRB3 MYO1B MYOF NANS NAV1 NEGR1 NET1 NEURL1B NFIB NID1 NOVA1 NOX4 NR1D2 NR2F2 NRN1 NRP1 NTRK2 NUCKS1 OLFML1 OLFML2A OLFML2B P2RY14 PAX3 PCDH18 PCDH9 PCOLCE PCOLCE2 PCSK5 PDE5A PDGFD PDGFRA PER3 PGM5 PHLDB2 PID1 PLAGL1 PLAT PLEKHH2 PLK2 PLP1 PLPP1 PLPP3 PLS3 PLSCR4 PLXDC1 PLXDC2 PMP22 PPL PREX2 PRKG1 PRNP PROS1 PRRX1 PRTFDC1 PTGIS PTPN12 PTPRB PTPRG RAI2 RARRES2 RASAL2 RBMS1 RBMS3 RCAN2 RECK RERG RERGL RGS5 RNF150 RUNX1T1 SAMD4A SASH1 SCARA5 SCN4B SCN7A SDC2 SEMA3G SEMA6D SERPING1 SESTD1 SFRP4 SH3D19 SIPA1L2 SLC16A4 SLC27A6 SLC6A6 SLIT2 SNAI2 SOX7 SPAG9 SPARC SPCS3 SPRY1 SRGAP2C SSPN SULF1 SULF2 TACC1 TBX3 TCF4 TENM1 TFCP2L1 TFDP2 TFPI TGFB1I1 TGFBI TGFBR2 THBS2 THRB TIMP2 TIMP3 TMOD2 TMTC1 TNS1 TRHDE TRIO TRPC1 TSPAN4 TSPAN7 TUBA1A TWSG1 TXNIP UST VCAN VGLL3 VIT WASF2 WDR72 ZBTB20 ZC3HAV1L ZCCHC24 ZEB2 ZMIZ1 ZNF521

Column: Table_3.XLSX-Table_S3_CytoscapeInput-nodes-t-Node_name
Caption: edge-adjacency-value more than 0.2 in module “turquoise” were exported for further functional enrichment analysis (**Tables S3**)  Cytoscape Input nodes in turquoise  Click here for additional data file
Genes (332): A2M ABCA6 ABCA8 ABCA9 ABI3BP ACKR3 ADAMTS5 ADGRA2 ADGRF5 ADGRL4 ADH1B ADH4 ADIRF AGTR1 AHNAK AHR AKAP12 AKT3 ANGPTL1 ANGPTL2 ANK2 ANPEP ANTXR1 ANXA1 AOC3 AQP1 ARHGAP6 ASAP2 ATP2B4 AVPR1A BICC1 BMP5 BNIP2 BOC C1R CACHD1 CALCRL CAV1 CAV2 CAVIN1 CAVIN2 CCDC80 CD109 CD36 CD93 CDH19 CDO1 CEP68 CFD CFH CHRDL1 CIBAR1 CILP CLDN11 CLIP4 CNN3 CNRIP1 COCH COL12A1 COL14A1 COL15A1 COL1A1 COL1A2 COL21A1 COL3A1 COL5A1 COL5A2 COL6A1 COL6A3 COL8A2 COLEC12 CPED1 CPQ CPXM2 CRTAP CXCL12 CYBRD1 CYYR1 DCN DDR2 DIO2 DIRAS3 DKK2 DKK3 DLC1 DOCK4 DPT DPYSL2 DPYSL3 DST DZIP1 EBF1 EBF2 ECM2 ECSCR EDIL3 EDNRA EFEMP1 EFHD1 EGFR EMCN EMP1 EMP2 EPB41L2 EPS8 ERMP1 FABP4 FAXDC2 FBLN1 FBLN2 FBLN5 FBN1 FERMT2 FGF2 FGF7 FGL2 FIBIN FN1 FNDC1 FRMD3 FRY FSTL1 FZD7 GABRB2 GALNT15 GAS1 GAS7 GDF10 GFRA1 GHR GLT8D2 GNAL GNG11 GPC3 GPM6B GSDME GSN GUCY1A1 GUCY1A2 HDGFL3 HEG1 HGF HIP1 HMCN1 HSPA12B IGFBP6 IGFBP7 ISM1 ITGA9 ITGBL1 ITPRIPL2 JAG1 JAM2 JAM3 KANK2 KCNB1 KCNT2 KITLG KLHL29 KRT19 LAMA2 LAMA4 LAMC1 LDB2 LGR5 LHFPL6 LHX8 LMO3 LRRFIP1 LRRN4CL LTBP1 LTBP2 LTF LUM LYVE1 MAB21L2 MAN1C1 MAP1B MAP3K20 MCAM MCC MEOX1 MEOX2 MET MFAP4 MFAP5 MGP MMP27 MMRN2 MOB3B MRC1 MRC2 MRTFB MSRB3 MYO1B MYOF NANS NAV1 NEGR1 NET1 NEURL1B NFIB NID1 NOVA1 NOX4 NR1D2 NR2F2 NRN1 NRP1 NTRK2 NUCKS1 OLFML1 OLFML2A OLFML2B P2RY14 PAX3 PCDH18 PCDH9 PCOLCE PCOLCE2 PCSK5 PDE5A PDGFD PDGFRA PER3 PGM5 PHLDB2 PID1 PKD2 PLAGL1 PLAT PLEKHH2 PLK2 PLP1 PLPP1 PLPP3 PLS3 PLSCR4 PLXDC1 PLXDC2 PMP22 PPL PREX2 PRKG1 PRNP PROS1 PRRX1 PRTFDC1 PTGIS PTPN12 PTPN13 PTPRB PTPRG RAI2 RARRES2 RASAL2 RBMS1 RBMS3 RCAN2 RECK RERG RERGL RGS5 RNF150 RUNX1T1 SAMD4A SASH1 SCARA5 SCN4B SCN7A SDC2 SEMA3G SEMA6D SERPING1 SESTD1 SFRP4 SH3D19 SIPA1L2 SLC16A4 SLC27A6 SLC6A6 SLIT2 SNAI2 SOX7 SPAG9 SPARC SPCS3 SPRY1 SRGAP2C SSPN STOM SULF1 SULF2 TACC1 TBX3 TCF4 TENM1 TFCP2L1 TFDP2 TFPI TGFB1I1 TGFBI TGFBR2 THBS2 THRB TIMP2 TIMP3 TMOD2 TMTC1 TNS1 TRHDE TRIO TRPC1 TSPAN4 TSPAN7 TUBA1A TWSG1 TXNIP UST VCAN VGLL3 VIT WASF2 WDR72 WWTR1 XG ZBTB20 ZC3HAV1L ZCCHC24 ZEB2 ZMIZ1 ZNF521

Column: Table_2.XLSX-Table_S2-Symbol
Caption: S1, while 94 (86 up-regulated, 8 down-regulated) differentially expressed proteins in serum (Figure 1B, **Table S2**)  Differentially expressed proteins between IgG4-RD patients and controls in serum  Click here for additional data file
Genes (50): ACTB APOB APOC2 APOD APOE BLVRB BTD CALR CAP1 CLIC1 CNN2 CRP DSC2 F13A1 F13B FBLN5 FBLN7 FCGBP FERMT3 FGL1 FHL1 FLNA GANAB GAS6 GP1BA IGF2 ITIH3 ITLN1 LASP1 LDHB LPA MBL2 MMP3 MYH9 MYL6 MYO9A NUCB1 OIT3 P4HB PIP PLEK PRDX6 RSU1 SAA1 SAA2 SHBG SVEP1 TPM1 VWF WT1

Column: Table_2.XLSX-Table_S2-Gene_Symbol
Genes (85): ACTB ANGPTL8 APOB APOC2 APOD APOE ATP5F1A ATP5F1B BLVRB BTD C9 CALR CAP1 CAVIN2 CCDC40 CCT3 CCT5 CCT8 CDH2 CLIC1 CNN2 CP CRP DPT DSC2 F13A1 F13B FBLN5 FBLN7 FCGBP FERMT3 FGL1 FHL1 FLNA GANAB GAS6 GET3 GNB1 GP1BA H2AC12 H2BC9 H4C1 HSP90B1 IDH1 IGF2 IGFBP1 ITGA2B ITGB3 ITIH3 ITLN1 KRT10 KRT2 LASP1 LDHB LPA MBL2 MMP3 MYH9 MYL6 MYO9A NUCB1 OIT3 P4HB PIP PKM PLEK PRDX6 PRKCSH RSU1 S100A8 SAA1 SAA2 SERPINA11 SHBG SOD3 SVEP1 TAGLN2 THBS1 TPM1 TUBA4B TUBB1 VCL VCP VWF WT1

Column: Table_1.XLSX-Table_S1-Protien
Caption: 980 (542 up-regulated and 438 down-regulated) differentially expressed proteins (DEPs) in tissue (Figure 1A, **Table S1**)  Differentially expressed proteins between IgG4-RD patients and controls in tissue  Click here for additional data file
Genes (535): ACBD5 ADA ADAP1 ADAT3 ADIRF ADPGK ADPRH ADRM1 AFMID AGAP3 AGR2 AHCTF1 AHI1 AIF1 ALCAM ALG3 ALG6 ANXA6 AP1G2 AP1S3 AP2A1 AP2S1 AP3S2 AP5M1 AP5S1 APBA1 APC2 APOC2 APOC3 APOE APOF APOO ARHGAP45 ARL3 ARL8B ARPC2 ARPC3 ARPC5 ARRB2 ASCC2 ATM ATP6V0C ATRN AVIL AZGP1 BAG2 BAG3 BANK1 BASP1 BBS10 BCAP29 BCAT1 BCL7B BCR BEND3 BEX5 BIN2 BIN3 BOLA2 BRAT1 BRD3 BSPRY BTK BUD13 BZW1 C1QB C5AR1 C9orf78 CALB2 CAMLG CAP1 CARF CASP3 CBFA2T3 CBLN1 CCNY CD19 CD2 CD22 CD33 CD3E CD3G CD4 CD48 CD53 CD63 CDC42BPG CEP41 CKLF CLCN7 CLIC2 CLP1 CMA1 CMBL CMTR1 CNN1 CNNM4 COBL COTL1 CPEB4 CPT1B CR1 CRLF3 CRTC2 CSF1R CSK CSRP1 CTSV DAG1 DAPK1 DCK DDA1 DDAH1 DDB2 DDX5 DDX56 DDX59 DGKE DHRS7 DHX32 DHX36 DHX37 DIP2C DMD DOCK2 DOCK8 DPP4 DRG2 DSC2 DSG2 DTD1 DTNB EBI3 EBNA1BP2 ECE1 ECI1 EDEM2 EDF1 EFHD1 EFNB2 EHD1 EHMT2 ELMO1 ELMO3 EPHB3 ERAP2 ERCC4 ERVMER34-1 ESF1 EVL EXOG F11R FABP7 FAM3C FBXL8 FBXO2 FBXO4 FBXO6 FCN3 FERMT3 FES FJX1 FKBP5 FN3K FNBP1 FNDC7 FOLR2 FOXP1 FPGT FUT6 FYB1 GALE GALK1 GAN GBA2 GCNT3 GET1 GGT6 GLRX3 GMFG GNA11 GNA12 GNAO1 GNAQ GNPAT GNPTG GOLM1 GP1BA GP1BB GPNMB GPR87 GPSM3 GPX1 GRAP GRB7 GREM1 GSDMA GSPT2 GSTM4 GSTZ1 GTPBP4 GUF1 H1-10 H2AC25 H2AX HBZ HCCS HCK HDHD3 HK3 HM13 HMGA1 HMGB1 HMGB2 HMOX2 HNRNPM HOOK2 HPS3 HPS6 HSF1 HVCN1 HYI IBTK IDI1 IFI30 IFIT1 IFRD2 IFT88 IGSF1 IKZF1 IL18 ILF2 IRAG1 ITGAM JMJD7 KANK4 KCNE5 KDM5C KIF3A KIFBP KLC3 KLC4 KLK11 KRR1 LACTB LAMA4 LAMB3 LBH LBR LEKR1 LEMD3 LENG8 LGMN LIME1 LIMK1 LPXN LRCH3 LRIG1 LRRC1 LSM3 LSM4 LSP1 LYAR LYN MBD2 MCM4 MDC1 MDN1 MEAK7 MED25 MEPCE MFGE8 MGP MIEN1 MOB4 MORC2 MTPN MUC15 MUC5B MUS81 MYG1 MYH15 MYLK NAT8 NCAM1 NCDN NCKAP1 NEBL NEFM NELFA NFIB NINJ1 NIPAL4 NLE1 NME7 NMRK1 NOA1 NOC2L NOC3L NOD1 NOL10 NOL11 NOS1 NOVA2 NPC2 NPM1 NQO2 NSUN2 NTAN1 NUDT21 NXPH2 OPLAH ORM1 OVCA2 P2RX7 P4HA2 PALM2AKAP2 PALM3 PARD3 PARL PARN PARP1 PARVA PARVG PBDC1 PBX1 PCDH1 PCGF5 PCSK1 PDCD4 PDGFA PDGFC PDK2 PEX2 PFDN5 PGK2 PHF10 PHGDH PIBF1 PIGM PIGR PIGT PITX1 PKN1 PKP1 PKP4 PLCB1 PLCB2 PLCG2 PLCL1 PLD3 PLIN5 PLP2 POLR3B PON1 PPIB PPIL1 PPIL3 PPM1M PPP1R12B PPP4C PRCC PREX1 PRG4 PRPF31 PRR27 PSD4 PSIP1 PSME1 PSME2 PTBP2 PTGES PTPN2 PTPRC PTPRF PTPRG PTPRS PUM3 PURA PYGM PYM1 QSOX1 RAB17 RAB1A RAB29 RAB4B RAB5C RAB6A RAB8A RAC2 RAD9A RAP1A RAP2B RBBP4 RBM39 RBM42 RBM46 RBM8A RBMS1 RCC1L RCCD1 RDH10 RFC1 RFTN1 RGS10 RGS19 RHOG RMND1 RNF17 RP2 RRAGA RRAGC RRP7A RTEL1 RTKN RTN1 SAAL1 SAFB SAFB2 SAP18 SARM1 SARNP SCG2 SCRN2 SDC2 SDC4 SDSL SERPINF2 SETD7 SF3B5 SFRP1 SGPL1 SGTB SIK3 SIPA1 SKAP2 SLC26A3 SLC30A1 SLC44A2 SLFN5 SMAD5 SMAP2 SMG1 SMR3B SNX13 SOX10 SP2 SPCS1 SPECC1 SPMIP10 SPON1 SQOR SRP14 SRRM1 SRSF3 STAG2 STK10 STN1 STX16 STX17 SUDS3 SULT1A1 SULT2B1 SYF2 SYN1 SYN2 SYT7 SYTL1 TACC2 TADA3 TBXAS1 TCL1A TDRKH TEKT4 THYN1 TIMM10 TIMP3 TJP2 TLR2 TMED5 TMTC4 TMUB1 TMX3 TOMM34 TOMM6 TOP1 TOR4A TOX4 TPCN1 TPM2 TPM3 TPPP3 TPT1 TRADD TRAF3IP3 TRIM5 TRIP6 TRPS1 TSTD1 TUSC2 TUT7 TYK2 UBE2I UBXN6 ULK2 ULK3 UTP18 UXT VAMP4 VAMP7 VASP VAV1 VCAM1 VNN2 VPS25 VPS41 VRK2 WAPL WAS WASF3 WDR41 WDR47 WDR55 WDR91 WIPI1 WNK2 WWC1 XRCC5 XYLB ZAP70 ZBP1 ZER1 ZMYM2 ZMYM4 ZNF22

Column: Table_1.XLSX-Table_S1-Gene_Symbol
Genes (962): ABCC1 ACBD5 ACCS ACTA1 ACTR3 ADA ADAM17 ADAP1 ADAT3 ADGRB3 ADI1 ADIRF ADPGK ADPRH ADRM1 AFMID AGAP3 AGR2 AHCTF1 AHI1 AHNAK2 AIF1 ALAD ALB ALCAM ALDH16A1 ALDH6A1 ALG3 ALG6 ANKRD17 ANKRD34B ANP32A ANP32B ANP32E ANXA6 AP1G2 AP1S3 AP2A1 AP2S1 AP3S2 AP5M1 AP5S1 APBA1 APBB1IP APC2 APOBEC3C APOBEC3F APOC2 APOC3 APOE APOF APOO ARFRP1 ARHGAP25 ARHGAP45 ARHGAP9 ARHGDIB ARHGEF10L ARHGEF37 ARHGEF6 ARL14EP ARL3 ARL6IP4 ARL8B ARPC1B ARPC2 ARPC3 ARPC5 ARPP19 ARRB2 ART3 ASCC2 ASNSD1 ATAD3B ATM ATP13A5 ATP2B2 ATP5IF1 ATP6V0C ATP6V1G2 ATP8A1 ATRAID ATRN AVIL AZGP1 B4GAT1 BAG2 BAG3 BAIAP2 BANK1 BASP1 BBS10 BCAP29 BCAT1 BCKDHB BCL2L14 BCL7B BCR BEND3 BEX5 BIN2 BIN3 BKGD BOLA2 BPIFA3 BPIFB2 BRAT1 BRD3 BRI3BP BRIX1 BSPRY BTK BUD13 BZW1 C1QB C1orf50 C2orf69 C5AR1 C6orf58 C9orf78 CA4 CA6 CACNB3 CACTIN CALB2 CAMLG CAP1 CAPS CASP3 CBFA2T3 CBFB CBLN1 CCDC102A CCDC124 CCDC172 CCDC180 CCIN CCNY CD19 CD2 CD22 CD2BP2 CD33 CD3E CD3G CD4 CD48 CD53 CD63 CDC42BPG CDC50A CDC50B CDH1 CDH19 CDH23 CDK11B CDKN2AIP CELSR3 CEP41 CES1 CFAP61 CFL1 CFL2 CGN CHI3L2 CHMP1B CHMP4C CHRM3 CHSY1 CKB CKLF CLCN7 CLIC2 CLP1 CMA1 CMBL CMKLR1 CMTR1 CNN1 CNNM4 CNTNAP4 COBL COL11A1 COL5A3 COL6A3 COLEC10 CORO1A COTL1 CPA3 CPE CPEB4 CPM CPT1B CR1 CRABP2 CRACR2B CRAT CRELD1 CRISP3 CRLF3 CRTAC1 CRTC2 CRYBG3 CSF1R CSK CSRP1 CST3 CTDSPL2 CTNNAL1 CTSF CXADR CXCL13 CYBB CYP2U1 CYP7B1 CYRIA CYRIB CYTH1 D2HGDH DAG1 DAGLB DAPK1 DAZAP1 DCK DDA1 DDAH1 DDB2 DDX39B DDX5 DDX56 DDX59 DEF6 DENND1C DGKE DHRS7 DHX32 DHX36 DHX37 DIAPH2 DIMT1 DIP2C DIRAS2 DLGAP4 DMD DMTN DNAJB11 DNAJB14 DNAJB9 DNAJC25 DNASE1L1 DNM3 DOCK10 DOCK2 DOCK8 DOP1B DPP4 DRG2 DSC2 DSG2 DTD1 DTNB DTNBP1 DUSP22 EBI3 EBNA1BP2 ECE1 ECI1 EDEM2 EDF1 EFHD1 EFNB2 EHD1 EHMT2 EIF1AY EIF4A3 EIF4EBP1 ELMO1 ELMO3 EMILIN2 ENDOG ENOSF1 EPHB3 EPHX1 EPS8L2 ERAP2 ERCC4 ERGIC3 ESF1 EVL EXOG EZR F11R F7 F8A1 FABP7 FAM114A1 FAM3C FAS FBLIM1 FBXL8 FBXO2 FBXO38 FBXO4 FBXO6 FCN3 FERMT3 FES FHIP2B FJX1 FKBP5 FLT1 FN3K FNBP1 FNDC7 FOLR2 FOXP1 FPGT FTH1 FTL FUNDC2 FUT6 FYB1 GABARAPL1 GABRA4 GALE GALK1 GAN GBA2 GCA GCNT3 GET1 GFUS GGT6 GIGYF1 GIMAP1 GIMAP4 GIMAP5 GIMAP7 GLRX3 GLS GMFG GNA11 GNA12 GNAO1 GNAQ GNG2 GNG7 GNPAT GNPTG GOLM1 GP1BA GP1BB GPLD1 GPNMB GPR87 GPSM3 GPT GPX1 GRAP GRB7 GRK2 GSDMA GSPT2 GSTM4 GSTZ1 GTF2E1 GTF3C2 GTF3C3 GTF3C5 GTPBP4 GUF1 GZMA GZMK H1-10 H1-2 H1-3 H2AC21 H2AX H2BC12 HAS1 HBZ HCCS HCK HDHD3 HECTD4 HK3 HLA-C HLA-DQA2 HLA-DQB1 HLA-DRA HLA-E HMGA1 HMGB1 HMGB2 HMGCS2 HMOX2 HNRNPM HOOK2 HP1BP3 HPCAL1 HPS3 HPS6 HPX HSD11B1 HSD17B11 HSF1 HSPA13 HSPA6 HVCN1 HYI IBTK IDI1 IFI30 IFIT1 IFRD2 IFT88 IGF2BP2 IGFBP7 IGSF1 IKZF1 IL18 ILF2 IQGAP2 IRAG1 ITGA2 ITGA2B ITGA4 ITGA6 ITGAL ITGB4 ITPRID2 JMJD7 JUP KANK4 KCNAB2 KCNE5 KCNMA1 KDM5C KHDRBS1 KIDINS220 KIF3A KIFBP KLC3 KLC4 KLK11 KPNA2 KRR1 KRT14 KRT15 KRT18 KRT23 KRT5 KRTCAP2 LACTB LAMA4 LAMB3 LAP3 LBH LBR LCP1 LEKR1 LEMD3 LENG8 LGALS7 LGMN LIG1 LILRB2 LILRB4 LIMCH1 LIME1 LIMK1 LPCAT1 LPCAT2 LPGAT1 LPXN LRCH3 LRG1 LRIG1 LRRC1 LRRC25 LSM3 LSM4 LSP1 LYAR LYN MACROH2A1 MACROH2A2 MAGEB4 MAMDC2 MAOA MAP2K1 MAP4K5 MB MBD2 MBLAC2 MCAT MCM4 MDC1 MDN1 ME2 MEAK7 MED25 MEPCE METTL1 METTL26 MFGE8 MGP MIEN1 MINDY1 MME MOB4 MORC2 MPHOSPH8 MPST MRPS11 MRPS21 MRPS28 MRPS7 MSN MT-CYB MT-ND6 MTMR14 MTPN MUC15 MUC5B MUS81 MYH15 MYLK NAPRT NAT1 NCAM1 NCDN NDUFAF7 NEBL NECAP1 NEFM NELFA NFIB NGFR NINJ1 NIPAL4 NIPSNAP3B NLE1 NME7 NMRK1 NOA1 NOC2L NOC3L NOD1 NOL10 NOL11 NOS1 NOVA2 NPC2 NPM1 NQO2 NR2F2 NSUN2 NT5C2 NTAN1 NUDT1 NUDT21 NXPH2 OPLAH OR13C9 ORM1 ORM2 ORMDL3 OVCA2 P2RX7 P4HA2 PACSIN3 PALM2AKAP2 PALM3 PAPSS2 PARD3 PARL PARN PARP1 PARVA PARVG PBDC1 PBX1 PCDH1 PCGF5 PCSK1N PDCD4 PDE11A PDGFA PDGFC PDGFRA PDK2 PDXP PDZD11 PES1 PEX11B PEX2 PFDN5 PFN1 PGK2 PGM2L1 PHF10 PHGDH PI4K2A PIBF1 PICALM PIGM PIGR PIGT PIK3R4 PIP4P1 PITPNC1 PITPNM1 PITX1 PKN1 PKP1 PKP4 PLCB1 PLCB2 PLCG2 PLCL1 PLD3 PLEKHA2 PLEKHD1 PLIN5 PLP2 PM20D2 PNP POFUT2 POLB POLR2L POLR3B PON1 POT1 PPA1 PPIB PPIL1 PPIL3 PPM1M PPP1R10 PPP1R12B PPP1R1B PPP2CB PPP2R1B PPP4C PRCC PRDM15 PREX1 PRKACB PRKCB PRMT2 PRPF31 PRPSAP1 PRR27 PSD4 PSIP1 PSMB10 PSMB8 PSMB9 PSME1 PSME2 PTBP2 PTGES PTPN18 PTPN2 PTPN6 PTPN7 PTPN9 PTPRC PTPRCAP PTPRF PTPRG PTPRS PUM3 PURA PUS1 PYCARD PYGM PYM1 QSOX1 RAB17 RAB1A RAB27B RAB29 RAB4B RAB5C RAB6A RAB8A RABEPK RAC2 RAD9A RAP1A RAP2B RASAL3 RBBP4 RBFOX2 RBM15B RBM39 RBM42 RBM46 RBM8A RBMS1 RBMXL1 RBP7 RCC1L RCCD1 RCSD1 RDH10 RFC1 RFTN1 RGS10 RGS19 RHOG RILPL1 RMDN2 RMND1 RMND5A RNASE2 RNASE4 RNASE6 RNASEH2B RNF130 RNF138 RNF17 RNF213 RP2 RPS6KA1 RPS6KA5 RPS6KB2 RRAGA RRAGC RRP7A RSL1D1 RTEL1 RTKN RTN1 S100A4 SAAL1 SAFB SAFB2 SAMHD1 SAP18 SARM1 SARNP SBSPON SCAMP5 SCARA3 SCD SCG2 SCRN2 SDC2 SDC4 SDHAF2 SDR39U1 SDSL SEMA3G SEPTIN1 SERINC5 SERPINA7 SERPINB5 SERPINB9 SERPINF2 SETD7 SF3B5 SFRP1 SGPL1 SGTB SH3BGRL2 SH3BP1 SH3KBP1 SH3RF1 SHANK3 SHISA4 SIGLEC10 SIK3 SIPA1 SIPA1L3 SKAP2 SLC12A2 SLC16A3 SLC25A39 SLC25A42 SLC30A1 SLC34A2 SLC44A2 SLC6A2 SLC7A5 SLC9A8 SLFN5 SLITRK6 SMAD5 SMAP2 SMARCA4 SMCHD1 SMG1 SMIM20 SMPD2 SMR3B SNRPB2 SNRPE SNX13 SOD3 SOX10 SP2 SPCS1 SPECC1 SPINT1 SPINT2 SPMIP10 SPON1 SPPL2B SPR SPTBN2 SQOR SRP14 SRRM1 SRSF3 SSR2 STAG2 STK10 STN1 STX16 STX17 STXBP1 SUDS3 SULT1A1 SULT2B1 SYF2 SYN1 SYN2 SYNM SYT7 SYTL1 TACC2 TACSTD2 TADA3 TBC1D10B TBC1D10C TBXAS1 TCL1A TCN1 TDP2 TDRKH TEKT4 TF THBS1 THYN1 TIMM10 TIMM10B TIMM17B TIMP3 TJP1 TJP2 TLR2 TMED5 TMEM128 TMEM132D TMEM223 TMEM33 TMEM41A TMEM63B TMEM68 TMSB4X TMTC4 TMUB1 TMX3 TNFRSF11A TNS4 TOM1L2 TOMM34 TOMM6 TOP1 TOR1AIP2 TOR4A TOX4 TPCN1 TPM2 TPM3 TPPP3 TPT1 TRADD TRAF3IP3 TRAPPC2B TRAPPC6B TRIM5 TRIM65 TRIP6 TRPS1 TSC22D4 TSGA10IP TSLIG3A TSLIG3B TSPAN8 TSTD1 TTR TUBA4A TUBAL3 TUBB1 TUBB4B TUSC2 TUT1 TUT7 TXNL4A TXNRD3 TYK2 TYMP UBE2D2 UBE2D4 UBE2G1 UBE2I UBE2V1 UBLCP1 UBXN6 ULK2 ULK3 UNC13B UNC93B1 USP39 USP4 USP40 UTP14A UTP18 UXT VAMP4 VAMP7 VARS2 VASP VAV1 VCAM1 VKORC1 VMA12 VNN2 VPS25 VPS41 VRK2 WAPL WAS WDR41 WDR47 WDR55 WDR91 WIPI1 WNK2 WWC1 XRCC5 XYLB ZAP70 ZBP1 ZBTB14 ZC2HC1A ZC3H11A ZC3H18 ZDHHC5 ZER1 ZFYVE21 ZMYM2 ZMYM4 ZNF185 ZNF22 ZNF408 ZNF512 ZSWIM8

Column: Table_6.XLSX-Table_S6_CytoscapeInput-edges-y-From_node
Caption: edge-adjacency-value more than 0.2 in module “yellow” were exported for functional enrichment (Tables S5, **S6**)  Cytoscape Input edges in yellow  Click here for additional data file
Genes (170): ABLIM3 ACKR3 AKAP6 ALOX12 ANKRD36C APOBEC3A AREG ASAP2 AVPI1 BCL3 BEND2 BMP6 CA2 CAVIN2 CCDC175 CCL4 CD14 CD69 CHN1 CLC CLEC1B CLU CMTM5 CTLA4 CTTN DAB2 DDIT4 DENND2B DENND2C DNM3 DUSP4 DUSP5 EGF EIF4A2 EIF5 ELL2 ELOVL7 ENKUR EYS F5 FABP5 FAXDC2 FOSL2 FSTL1 GAGE12J GGTA1 GNG11 GP1BA GP1BB GRAPL GUCY1B1 GYPA H1-1 H1-5 H2AC12 H2AC13 H2AC14 H2AC16 H2AC4 H2AC8 H2BC11 H2BC14 H2BC15 H2BC17 H2BC21 H2BC3 H2BC9 H3-7 H3C1 H3C10 H3C12 H3C2 H3C7 H4C14 H4C4 HBA2 HBB HBD HBEGF HGD HSPA2 HSPA8 IFIT1B IGF2BP3 IL10 ITGA2B JAM3 JUNB KLF11 LGALSL LILRA5 LTBP1 LY6G6F MEIS1 MFAP3L MFSD2B MMD MMRN1 MND1 MPIG6B MPL MT-CO1 MT-ND1 MT-ND2 MYCT1 NCKAP1 NEXN NFIB NR4A2 NRGN NUSAP1 OLFM2 OR2T8 OSER1 OSM P2RY12 PCDH9 PDE3A PDE5A PER1 PF4 PF4V1 PKHD1L1 PLAUR PLK2 PLOD2 PPBP PRICKLE1 PRKAR2B PROS1 PTCH2 PTGS1 PUM1 PVALB RAB27B RGS1 RGS13 RGS18 RGS6 RHOBTB1 RPL13A RPL23 S100A12 SELP SH3BGRL2 SHTN1 SLC14A1 SLC7A5 SLFN14 SMAD1 SMC4 SNCA SOCS1 SOCS3 SPARC STRADB TAF13 TFPI THBS1 TIPARP TMEM40 TNFAIP3 TREML1 TUBB1 TXN USP46 USP53 VSTM1 ZNF385D ZNF805

Column: Table_6.XLSX-Table_S6_CytoscapeInput-edges-y-To_node
Caption: edge-adjacency-value more than 0.2 in module “yellow” were exported for functional enrichment (Tables S5, **S6**)  Cytoscape Input edges in yellow  Click here for additional data file
Genes (179): ABCB4 ABLIM3 ACKR3 AKAP6 ALOX12 ANKRD36C APOBEC3A AREG ASAP2 AVPI1 BCL3 BEND2 BMP6 CA2 CAVIN2 CCDC175 CCL4 CD14 CD69 CHN1 CKS2 CLC CLEC1B CLU CMTM5 COX7B CTLA4 CTTN DAB2 DCAF12 DCTN6 DENND2C DKC1 DNAJC28 DNM3 DUSP4 DUSP5 DYNLT1 EGF EIF4A2 EIF5 ELL2 ELOVL7 ENC1 ENKUR EYS F5 FABP5 FASTKD4 FAXDC2 FOSL2 FSTL1 GAGE12J GNG11 GP1BA GP1BB GPC2 GUCY1B1 GYPA H1-1 H1-5 H2AC12 H2AC13 H2AC14 H2AC15 H2AC16 H2AC17 H2AC4 H2AC8 H2BC11 H2BC14 H2BC15 H2BC17 H2BC21 H2BC3 H2BC9 H3-7 H3C1 H3C10 H3C12 H3C2 H3C7 H4C14 H4C4 HBA2 HBB HBD HBEGF HGD HMGB2 HSPA2 HSPA8 IFIT1B IGF2BP3 IL10 ITGA2B JAM3 JMY JUNB KLF11 LGALSL LILRA5 LTBP1 LY6G6F MEIS1 MFAP3L MFSD2B MMD MMRN1 MND1 MPIG6B MT-CO1 MT-ND1 MT-ND2 MT-ND4 MYCT1 NCKAP1 NEXN NFIB NFIL3 NR4A2 NRGN NSA2 NUSAP1 OLFM2 OR2T8 OSER1 OSM P2RY12 PAQR8 PCDH9 PDE3A PDE5A PER1 PF4 PF4V1 PIGA PKHD1L1 PLAUR PLK2 PLOD2 PPBP PRKAR2B PROS1 PTGS1 PUM1 PVALB RAB27B RGS18 RGS6 RHOBTB1 RPL13A RPL23 SELP SEMA3A SH3BGRL2 SHTN1 SLC14A1 SLC7A5 SLFN14 SMAD1 SMC4 SNCA SOCS1 SOCS3 SPARC STRADB SYAP1 TFPI THBS1 TIPARP TMEM40 TNFAIP3 TREML1 TUBB1 USP46 USP53 ZMAT1 ZNF385D
